Paper: PMC13765055
Source: Rummagene, which extracts columns of genes from supplementary tables. Genes are given as human symbols even where the study used another organism, and not in the table's order.

Column: v1.xml-Table_1-Formulations
Genes (5): STS, MAEA, EREG, EMD, AMD1
